Paper: PMC11954745
Source: Rummagene, which extracts columns of genes from supplementary tables. Genes are given as human symbols even where the study used another organism, and not in the table's order.

Column: bi-15-30187-s001.pdf-2-Unnamed_0
Genes (15): ABL2, ACVR1, ACVR1B, ALK, ARAF, ATM, ATR, AURKC, AXL, BMPR1A, BMPR1B, NPR1, NPR2, PRKAA1, PRKAA2

Column: bi-15-30187-s001.pdf-2-Unnamed_1
Genes (14): ACVR1, ACVR1B, ALK, ARAF, ATM, ATR, AURKC, AXL, BMPR1A, BMPR1B, NPR1, NPR2, PRKAA1, PRKAA2

Column: bi-15-30187-s001.pdf-2-G
Genes (17): ABL2, ACVR1, ACVR1B, ACVRL1, ALK, ARAF, ATM, ATR, AURKC, AXL, BMPR1A, BMPR1B, NPR1, NPR2, PRKAA1, PRKAA2, TGFBR1

Column: bi-15-30187-s001.pdf-8-Unnamed_2
Genes (5): BTK, BUB1B, CAMK1, CDK7, PTK6

Column: bi-15-30187-s001.pdf-9-Unnamed_0; bi-15-30187-s001.pdf-9-Unnamed_1
Genes (16): CDC7, CDK2, CDK3, CDK4, CDK5, CDK6, CDK8, CHEK1, CHEK2, CLK1, CLK2, CLK3, CSNK1A1, CSNK1G2, PRKG1, PRKG2

Column: bi-15-30187-s001.pdf-9-Unnamed_2
Genes (19): CDC7, CDK1, CDK13, CDK2, CDK3, CDK4, CDK5, CDK6, CDK8, CHEK1, CHEK2, CLK1, CLK2, CLK3, CSNK1D, CSNK1E, MAP3K8, PRKG1, PRKG2

Column: bi-15-30187-s001.pdf-11-MARK3; bi-15-30187-s001.pdf-11-MARK3_1
Genes (12): CDC42BPG, DAPK1, DAPK2, DYRK1B, DYRK2, DYRK4, EGFR, EIF2AK2, GUCY2D, GUCY2F, MARK2, PRKDC

Column: bi-15-30187-s001.pdf-11-MARK3_2
Genes (16): DAPK1, DAPK2, DMPK, DYRK1B, DYRK2, DYRK4, EEF2K, EGFR, EIF2AK2, EPHA1, EPHA2, GUCY2F, JUP, MAP3K1, MARK2, PRKDC

Column: bi-15-30187-s001.pdf-11-CAMKL
Genes (6): DAPK1, DMPK, DYRK1A, EGFR, EIF2AK3, MAP3K13

Column: bi-15-30187-s001.pdf-16-EphB6; bi-15-30187-s001.pdf-16-EphB6_1
Genes (9): FER, FES, FGFR1, FGFR2, FGFR3, FGFR4, FGR, FLT3, PTK2

Column: bi-15-30187-s001.pdf-16-EPHB6
Genes (13): FER, FES, FGFR1, FGFR2, FGFR3, FGFR4, FGR, FLT3, MAPK1, MAPK3, MAPK4, MAPK6, PTK2

Column: bi-15-30187-s001.pdf-19-GPRK4; bi-15-30187-s001.pdf-19-GPRK4_1
Genes (5): GRK5, GRK6, GSK3A, GSK3B, HCK

Column: bi-15-30187-s001.pdf-19-GRK4
Genes (8): ERBB2, ERBB3, GRK5, GRK6, GSK3A, GSK3B, HCK, TRIB2

Column: bi-15-30187-s001.pdf-24-Unnamed_0; bi-15-30187-s001.pdf-24-Unnamed_1
Genes (19): CDKL1, CDKL2, ERN1, INSRR, IRAK3, ITK, JAK1, JAK2, JAK3, KIT, KSR1, LCK, LIMK2, MAP4K5, MAPK10, MAPK8, MAPK9, MAST3, PIM3

Column: bi-15-30187-s001.pdf-24-Unnamed_2
Genes (22): CDKL1, CDKL2, ERN1, IKBKE, INSRR, IRAK3, ITK, JAK1, JAK2, JAK3, KIT, KSR1, LCK, LIMK2, MAP4K5, MAPK10, MAPK8, MAPK9, MAST3, NUAK1, PIM3, STK36

Column: bi-15-30187-s001.pdf-24-Unnamed_3
Genes (5): CASK, KRIT1, SULT1E1, TKT, TXK

Column: bi-15-30187-s001.pdf-27-MAPKA; bi-15-30187-s001.pdf-27-MAPKA_1
Genes (11): MAP2K1, MAP2K2, MAP2K5, MAP2K6, MAP3K1, MAP3K2, MAP3K3, MARK1, MAST2, PKM, PROK2

Column: bi-15-30187-s001.pdf-27-MAPKAPK
Genes (9): MAP2K1, MAP2K2, MAP2K5, MAP2K6, MAP3K1, MAP3K2, MAP3K3, MARK1, MAST2

Column: bi-15-30187-s001.pdf-30-K; bi-15-30187-s001.pdf-30-Unnamed_0
Genes (8): DYRK1A, MAP2K3, MAP2K4, MAP3K10, MAP3K9, MKNK1, MKNK2, MOS

Column: bi-15-30187-s001.pdf-30-Unnamed_1
Genes (8): DYRK1A, MAP2K3, MAP2K4, MAP3K1, MAP3K9, MKNK1, MKNK2, MOS

Column: bi-15-30187-s001.pdf-32-Unnamed_0; bi-15-30187-s001.pdf-32-Unnamed_1
Genes (18): IRAK4, MST1, MUSK, MYT1, NEK1, NEK2, NEK3, NEK4, NLK, PAK1, PAK2, PIK3R4, ROCK2, RPS6KA4, RPS6KA5, RPS6KB2, STK24, STK3

Column: bi-15-30187-s001.pdf-32-RPS6KA
Genes (18): IRAK4, MAP3K1, MAPK14, MUSK, NEK1, NEK2, NEK3, NEK4, NLK, PAK1, PAK2, PIK3R4, PKMYT1, ROCK2, STK24, STK3, STK38, STK4

Column: bi-15-30187-s001.pdf-33-Unnamed_1
Genes (10): CDK14, CDK16, CDK17, CDK18, EIF2AK3, PAK3, PDK1, PDK2, PIM1, PIM2

Column: bi-15-30187-s001.pdf-33-Unnamed_2
Genes (18): CDK14, CDK16, CDK17, CDK18, EIF2AK3, PAK3, PDGFRA, PDGFRB, PDK1, PDK2, PDK3, PDK4, PDPK1, PHKG1, PHKG2, PIM1, PIM2, PRKCH

Column: bi-15-30187-s001.pdf-33-Unnamed_4
Genes (7): EIF2AK3, PDGFRB, PDK1, PHKA2, PIM1, PRRT2, STK24

Column: bi-15-30187-s001.pdf-34-Unnamed_2
Genes (18): CDK10, CDK11B, CDK9, HIPK3, MELK, PLK1, PLK3, PRKACB, PRKCA, PRKCB, PRKCD, PRKCE, PRKCG, PRKCI, PRKCQ, PRKCZ, PRKD1, PRKX

Column: bi-15-30187-s001.pdf-34-Unnamed_3
Genes (5): DMPK, DYRK1A, PLK1, PRKD1, PRRT2

Column: bi-15-30187-s001.pdf-35-Unnamed_0; bi-15-30187-s001.pdf-35-Unnamed_1
Genes (17): GRK1, MST1R, PKN1, PKN2, PSKH1, RAF1, RET, RIPK1, RIPK2, RIPK3, ROCK1, ROR1, ROR2, ROS1, RPS6KA1, RPS6KA2, RPS6KA3

Column: bi-15-30187-s001.pdf-35-Unnamed_2
Genes (15): GRK1, MST1R, PKN1, PKN2, PRP4K, PSKH1, RAF1, RET, RIPK1, RIPK2, RIPK3, ROCK1, ROR1, ROR2, ROS1

Column: bi-15-30187-s001.pdf-36-Unnamed_0; bi-15-30187-s001.pdf-36-Unnamed_1
Genes (17): BMPR2, CDKL5, MAP3K11, MAST1, PLK2, PLK4, RYK, SGK1, SLK, SRC, SRPK1, SRPK2, SYK, TAOK2, TEC, TEK, TESK1

Column: bi-15-30187-s001.pdf-36-Unnamed_2
Genes (21): BMPR2, CDKL5, MAP3K1, MAP3K7, MAPK11, MAPK12, MAPK13, MAST1, PLK2, PLK4, RYK, SGK1, SLK, SRC, SRPK1, SRPK2, SYK, TAOK2, TEC, TEK, TESK1

Column: bi-15-30187-s001.pdf-40-Trio; bi-15-30187-s001.pdf-40-Trio_1
Genes (13): NTRK1, NTRK2, NTRK3, STK25, TRRAP, TTK, TXK, TYK2, TYRO3, ULK1, ULK2, VRK1, VRK2

Column: bi-15-30187-s001.pdf-40-TRIO
Genes (15): NTRK1, NTRK2, NTRK3, STK25, TRRAP, TTK, TXK, TYK2, TYRO3, ULK1, ULK2, VRK1, VRK2, WEE1, YES1

Column: bi-15-30187-s001.pdf-41-Unnamed_0; bi-15-30187-s001.pdf-41-Unnamed_1
Genes (5): ADCK1, DDR1, KDR, MAP3K13, ZAP70

Column: bi-15-30187-s001.pdf-41-Unnamed_2
Genes (5): ADCK1, DDR1, KDR, MAP3K1, ZAP70

Column: bi-15-30187-s001.pdf-43-AurA; bi-15-30187-s001.pdf-43-AurA_1
Genes (11): BMX, BUB1, DDR2, FRK, LIMK1, LMTK1, LMTK2, LMTK3, MATK, NEK6, PTK7

Column: bi-15-30187-s001.pdf-43-AURKA
Genes (13): BMX, BUB1, DDR2, EPHA7, FRK, LIMK1, LMTK1, LMTK2, LMTK3, MAPK7, MATK, NEK6, PTK7

Column: bi-15-30187-s001.pdf-44-Unnamed_0
Genes (14): AAK1, LATS1, MAP4K4, MINK1, NEK7, NRK, OSR1, PAK4, PAK6, PTK2B, SRM, STK10, STK26, TNIK

Column: bi-15-30187-s001.pdf-44-Unnamed_2
Genes (21): AAK1, LATS1, MAP4K3, MAP4K4, MINK1, NEK7, NRK, OXSR1, PAK4, PAK6, PTK2B, SRMS, STK10, STK26, STK39, STRADA, STRADB, TAOK1, TAOK3, TNIK, TRPM7

Column: bi-15-30187-s001.pdf-47-SCYL1
Genes (9): CDKL4, MASTL, MLKL, PINK1, SCYL3, STK32C, STK33, TP53RK, ULK4

Column: bi-15-30187-s001.pdf-47-SCYL1_1
Genes (11): CDK15, CDKL4, DCLK3, MASTL, MLKL, PINK1, SCYL3, STK32C, STK33, TP53RK, ULK4

Column: bi-15-30187-s001.pdf-47-SCYL1_2
Genes (13): CDK15, CDKL4, DCLK3, MAPK15, MASTL, MLKL, PINK1, PKDCC, SCYL3, STK32C, STK33, TP53RK, ULK4

Column: bi-15-30187-s001.pdf-51-CLIK1; bi-15-30187-s001.pdf-51-CLIK1_1
Genes (15): CDKL3, CILK1, EIF2AK1, HIPK2, HUNK, MAP3K20, MAP3K6, MOK, PAK5, PASK, PKN3, SIK2, SIK3, SRPK3, STK38L

Column: bi-15-30187-s001.pdf-51-STK35
Genes (18): CDKL3, CILK1, EIF2AK1, ERN2, HIPK2, HUNK, MAP3K6, MOK, PAK5, PASK, PKN3, SIK2, SIK3, SRPK3, STK16, STK38L, TNNI3K, WNK1

Column: bi-15-30187-s001.pdf-57-GPRK7; bi-15-30187-s001.pdf-57-GPRK7_1
Genes (7): BRSK1, COQ8A, HIPK4, KSR2, MYO3B, PSKH2, RIOK3

Column: bi-15-30187-s001.pdf-57-GRK7
Genes (12): BRSK1, COQ8A, HIPK4, KSR2, MYO3B, OBSCN, PSKH2, RIOK3, SBK2, SBK3, SIK1, WNK4

Column: bi-15-30187-s001.pdf-58-Unnamed_0; bi-15-30187-s001.pdf-58-Unnamed_1
Genes (12): MAP3K7, MYLK2, MYO3A, NEK10, PNCK, RIOK1, SBK1, SMG1, SNRK, STK32A, TBCK, UHMK1

Column: bi-15-30187-s001.pdf-58-Unnamed_2
Genes (19): ANKK1, EPHA10, EPHA6, MAP3K1, MYLK2, MYO3A, NEK10, PEAK1, PNCK, POMK, RIOK1, SBK1, SMG1, SNRK, STK31, STK32A, TBCK, UHMK1, WNK3

Column: bi-15-30187-s001.pdf-59-Unnamed_0; bi-15-30187-s001.pdf-59-Unnamed_1
Genes (11): ADCK2, BMP2K, CIT, DAPK3, LRRK1, LRRK2, MAP3K21, MAST4, MYLK4, TEX14, TSSK1B

Column: bi-15-30187-s001.pdf-59-Unnamed_2
Genes (17): ADCK2, BMP2K, CAMK2B, CAMKK2, CIT, DAPK3, HASPIN, LRRK1, LRRK2, MAST4, MYLK4, RNASEL, TEX14, TRIB3, TRPM6, TSSK1B, WEE2

Column: bi-15-30187-s001.pdf-60-RIOK2_2
Genes (16): ADCK5, ALPK1, ALPK2, ALPK3, BRD2, BRD3, BRD4, BRDT, EIF2AK4, JAK1, JAK2, JAK3, TRIM24, TRIM28, TRIM33, TYK2

Column: bi-15-30187-s002.pdf-0-Unnamed_0; bi-15-30187-s002.pdf-0-id
Genes (8): CEACAM5, CEACAM6, CTSE, GALNT5, LAMC2, POSTN, SLC6A14, TSPAN1

Column: bi-15-30187-s002.pdf-1-TMPRSS4; bi-15-30187-s002.pdf-1-TMPRSS4_1
Genes (24): AGR2, AHNAK2, ANXA10, CLDN18, COL11A1, CP, CST1, FN1, GABRP, ITGA2, ITGB6, KRT19, LAMB3, MUC13, MUCL3, PLAC8, SERPINB5, SLC2A1, SLPI, TCN1, TFF1, TMC5, VCAN, VSIG1

Column: bi-15-30187-s002.pdf-2-EDIL3; bi-15-30187-s002.pdf-2-EDIL3_1
Genes (24): ADGRF1, ANLN, APOL1, CDH3, COL10A1, COL12A1, COL17A1, COL1A1, COL1A2, FAP, GCNT3, INHBA, ITGA3, KRT7, LIPH, MBOAT2, MMP11, MMP12, MUC17, NOX4, NQO1, THBS2, TNS4, TRIM29

Column: bi-15-30187-s002.pdf-3-CDH11; bi-15-30187-s002.pdf-3-CDH11_1
Genes (24): ACSL5, ANTXR1, BCAS1, COL3A1, DHRS9, DKK1, FBXO32, FERMT1, FXYD3, GPRC5A, GPX2, IFI44L, IGFBP5, KRT17, LEF1, MET, MMP1, MUC16, PLAT, PLAU, SERPINB3, TMEM45B, TRIM31, TSPAN8

Column: bi-15-30187-s002.pdf-4-MYOF; bi-15-30187-s002.pdf-4-MYOF_1
Genes (23): ADAMTS12, ANKRD22, CCL20, CD109, COL5A2, COMP, CYP2C18, DUOX2, ECT2, EDNRA, EGLN3, IFI27, ITGB4, LCN2, MATN3, MLPH, OLR1, PADI1, S100P, SEMA3C, SLCO1B3, TMC7, TNFAIP6

Column: bi-15-30187-s002.pdf-5-KRT6A; bi-15-30187-s002.pdf-5-KRT6A_1
Genes (23): ADAM28, BMAL2, CAPG, CENPF, COL6A3, DSG3, EFNA5, FER1L6, FNDC1, HK2, IGFL2, ITGA11, LAMA3, LAMP5, LMO7, MMP14, MMP7, NPR3, PLEK2, S100A14, SLC6A6, TGM2, TOP2A

Column: bi-15-30187-s002.pdf-6-PPAPDC1A; bi-15-30187-s002.pdf-6-PPAPDC1A_1
Genes (24): ACTA2, ADAM9, BGN, CST2, CTSK, CXCL5, DDX60, FGD6, GJB2, GREM1, HEPH, HPGD, IFI44, IL1RAP, INPP4B, MALL, MICAL2, PLA2R1, PTPRR, RUNX2, SAMD9, SFN, SRPX2, TPX2

Column: bi-15-30187-s002.pdf-7-IGF2BP3; bi-15-30187-s002.pdf-7-IGF2BP3_1
Genes (24): ALB, CEL, CELA2A, CELA2B, CELA3A, CLPS, CPA2, CTRC, CUZD1, EGF, ERP27, GP2, GPX8, IAPP, LRRN1, MKI67, PDIA2, PLA2G1B, PNLIP, PNLIPRP1, PNLIPRP2, SERPINI2, TFF2, TMED6

Column: bi-15-30187-s002.pdf-8-FGL1; bi-15-30187-s002.pdf-8-FGL1_1
Genes (23): ACADL, ANPEP, AOX1, AQP8, CELA3B, CPA1, CPB1, CTRB2, ELAPOR1, ERO1B, F11, FABP4, KLK1, NR5A2, NRG4, PAIP2B, PDK4, PM20D1, RBPJL, REG1B, SLC16A12, SYCN, TRHDE

Column: bi-15-30187-s002.pdf-9-REG3A; bi-15-30187-s002.pdf-9-REG3A_1
Genes (22): ADH1B, BACE1, C6, CFTR, GATM, GNMT, GPHA2, GRPR, GSTA2, GUCA1C, KCNJ16, LMO3, OR8D4, PAK3, PRSS1, REG1A, REG3G, SCGN, SLC39A5, SLC43A1, SLC4A4, SLC7A2

Column: bi-15-30187-s002.pdf-10-PRSS3; bi-15-30187-s002.pdf-10-PRSS3_1
Genes (24): AQP12B, BEX1, BNIP3, BTG2, C5, C7, CD36, CTNND2, CXCL12, DCDC2, DPP10, EPHX2, FLRT2, G6PC2, HOMER2, LGALS2, LIFR, NUCB2, PKHD1, PROX1, RGN, SLC16A10, SST, TFPI2
